Source: Rummagene, which extracts columns of genes from supplementary tables. Genes are given as human symbols even where the study used another organism, and not in the table's order.

Genes (7): RPS16, RPS17, RPS18, RPS19, RPS20, RPS21, RPS24
Column: jm6c01907_si_001.pdf-1-S16

Paper: PMC13576446
